Paper: PMC7327054
Source: Rummagene, which extracts columns of genes from supplementary tables. Genes are given as human symbols even where the study used another organism, and not in the table's order.

Column: 41368_2020_Article_83.nxml--Gene
Caption: were performed according to the manufacturer’s protocol.50 In brief, a transfection solution contained 50 nmol·L−**1**  The primer sequences for qRT-PCR and siRNAAFF1AFF2AFF3AFF4DLX5SP7RUNX2BGLAPGAPDHALKBH1For siRNA
Genes (10): GAPDH, SP7, AFF3, AFF2, AFF1, DLX5, ALKBH1, BGLAP, RUNX2, AFF4
